Source: Rummagene, which extracts columns of genes from supplementary tables. Genes are given as human symbols even where the study used another organism, and not in the table's order.

Genes (98): CTTN H2BC11 AKAP19 ZNF117 ABCB9 NUSAP1 PF4 GADD45G AURKB CHPF TMEM40 CDCA5 SLC4A7 ACRBP PDGFA SMIM5 ERO1B TREML1 FAM76B MAFB LYPD2 EGFL7 CDKN1C ITGA2B KIF2C PFKFB3 CLU KLRC4 ITM2C RGS1 GMPR POU2AF1 GPR84 H2AC6 MYL9 ZNF518A H2AC8 BTAF1 ESAM IFI27 ZNF493 PTCRA RGS16 GATA1 GNG11 TUBB1 FAXDC2 H3C10 LMNA TNFRSF13B RNFT1 P2RY14 THBD ELOVL7 TUBG1 AREG GFI1B CCSAP TSC22D1 PCSK1N CLEC1B ARAP2 CXCL3 CLDN5 ZDHHC17 TXNDC5 H2BC21 ANKRD9 G0S2 TMEM158 CTNNAL1 EREG ATP8A1 PRKAR2B MCM2 ENKUR TTN CCRL2 GP9 PTX3 SPARC CCNB1 TNFRSF17 MBNL1 CA2 FCRL2 CMTM5 PPIF AP1S2 TCF19 NEXN LCN2 SMOX MZB1 PHGDH H2AC11 BEX3 CDKN1A
Column: Table1.XLSX-COVID-19_signature-Unnamed_0; Table3.XLSX-Sheet1-Symbol
Caption: Click here for additional data file

Genes (97): AURKB GATA1 CDKN1A MZB1 KLRC4 PHGDH FCRL2 FAXDC2 SMOX PPIF GP9 GNG11 TNFRSF17 CDCA5 EREG NEXN MBNL1 CCSAP ERO1B CCRL2 MAFB ZNF518A BEX3 AP1S2 TNFRSF13B RGS1 TCF19 PCSK1N ANKRD9 TXNDC5 P2RY14 SPARC G0S2 ABCB9 CHPF KIF2C PTCRA PRKAR2B EGFL7 ARAP2 TMEM158 AKAP19 H2AC11 ATP8A1 MYL9 H3C10 TUBG1 ZDHHC17 CXCL3 TSC22D1 CTNNAL1 PDGFA CLDN5 CTTN NUSAP1 CMTM5 CLU RNFT1 ITM2C ESAM H2BC11 IFI27 POU2AF1 ENKUR CDKN1C ELOVL7 THBD GFI1B CLEC1B H2AC6 GMPR TMEM40 ITGA2B TREML1 RGS16 PTX3 GPR84 TUBB1 MCM2 BTAF1 PF4 TTN LCN2 PFKFB3 CA2 ZNF493 ACRBP GADD45G H2AC8 FAM76B SLC4A7 LMNA CCNB1 SMIM5 AREG H2BC21 LYPD2
Column: Table1.XLSX-COVID-19_signature-Unnamed_1; Table3.XLSX-Sheet1-Ensembl
Caption: Click here for additional data file

Paper: PMC9388772
